Paper: PMC10110561
Gene lists read by software from the paper's tables and supplementary files (Rummagene). Names were converted to human gene symbols, whatever the organism studied; row order is not kept.

Column: 41598_2023_Article_33145.nxml--Abbreviation
Caption: A total of 76 articles for neurotoxicity and 3**4**  Intermediate node complex genes and their abbreviationsSMAD3SMAD4GATA3JUNYCMAXCBPp300HB-EGFEGFRATF2MacroH2AFra1USF2NFAT1-c-4Jak2MIR203ERK1-2ELK1FIATFGFRHIF2AARNTHHEXHEY1ETS1RelAp50HDAC7SEMA4A: PLXND1SRFMALSCAINKX2-5CSXFBXW7:SKP:CUL1:RBX1SKPCUL1RBX1
Genes (23): ARNT, ATF2, CUL1, EGFR, ELK1, EP300, EPAS1, ETS1, GATA3, HDAC7, HEY1, HHEX, JUN, MAL, MAX, NKX2-5, RBX1, SCAI, SMAD3, SMAD4, SRF, TXLNG, USF2
